Paper: PMC12796433
Gene lists read by software from the paper's tables and supplementary files (Rummagene). Names were converted to human gene symbols, whatever the organism studied; row order is not kept.

Column: 41467_2025_67086_MOESM10_ESM.csv--Description; 41467_2025_67086_MOESM10_ESM.csv--Accession
Genes (2092): AARS1 AARS2 AARSD1 AASS ABAT ABCE1 ABCF1 ABCF2 ABCF3 ABI1 ABI2 ABRACL ACAA1 ACAA2 ACACA ACAD10 ACAD11 ACAD8 ACAD9 ACADL ACADM ACADS ACADSB ACADVL ACAT1 ACAT2 ACLY ACO2 ACOD1 ACOT13 ACOT9 ACSL1 ACSL3 ACSL4 ACTG1 ACTL6A ACTN1 ACTN4 ACTR1B ACTR2 ACTR3C ADAD1 ADAR ADD1 ADD3 ADGB ADH5 ADK ADNP ADRM1 ADSL ADSS1 AFG3L2 AGK AGL AGO4 AGPS AGR2 AHCY AHCYL2 AHSA1 AIFM1 AIMP1 AIMP2 AK2 AK6 AK7 AK8 AK9 AKR1A1 AKR1B15 AKR1C3 AKR7A2 ALDH16A1 ALDH18A1 ALDH2 ALDH3A2 ALDH6A1 ALDH7A1 ALDH9A1 ALDOC ALG8 ALOXE3 ALYREF AMDHD1 AMT ANAPC1 ANAPC7 ANK3 ANKFY1 ANKHD1 ANKRD17 ANKRD42 ANKZF1 ANP32E ANXA1 ANXA11 ANXA2 ANXA3 ANXA4 ANXA5 ANXA7 ANXA9 AOX1 AP1G1 AP1M1 AP1M2 AP1S2 AP2A2 AP2B1 AP2M1 AP2S1 AP3B1 AP3D1 AP3M2 APAF1 APCS APEX1 API5 APMAP APOO APOOL AQR ARAF ARCN1 ARF1 ARF5 ARFGEF2 ARG1 ARHGAP35 ARHGDIG ARHGEF10L ARHGEF7 ARID1A ARID3A ARID3B ARIH1 ARIH2 ARL1 ARL6IP5 ARPC1A ARPC1B ARPC2 ARPC3 ARPC4 ARPC5 ARRB2 ARSL ARVCF ASF1A ASL ASMTL ASPSCR1 ATAD3B ATG3 ATG7 ATIC ATL2 ATL3 ATM ATP1A1 ATP1A3 ATP2A1 ATP2A3 ATP4A ATP5F1A ATP5F1B ATP5F1C ATP5F1D ATP5MG ATP5PB ATP5PD ATP5PO ATP6AP2 ATP6V0D2 ATP6V1A ATP6V1B1 ATP6V1B2 ATP6V1C1 ATP6V1D ATP6V1E1 ATP6V1F ATP6V1G1 ATP6V1H ATRX ATXN10 ATXN2 ATXN2L AUH AVEN B3GLCT B3GNT7 BAG6 BANF1 BAZ1A BAZ1B BBS2 BBS4 BBS7 BCAP31 BCCIP BCKDHA BCKDHB BCKDK BDH1 BDH2 BHMT BIRC6 BOP1 BPNT1 BRAF BRD2 BRD3 BRD4 BRIX1 BTAF1 BTF3 BTF3L4 BUB3 BZW1 C16orf96 C1QBP C2CD5 C3 C5 C9 CA2 CAB39L CAD CALD1 CALM3 CALR CALU CAMK1 CAMK2D CAND1 CANX CAP1 CAPN1 CAPN2 CAPN8 CAPN9 CAPNS1 CAPRIN1 CAPZA2 CAPZB CARM1 CARS1 CARS2 CASP3 CASP7 CAST CAT CBR1 CBS CCDC124 CCDC170 CCDC33 CCDC40 CCDC78 CCDC9 CCT2 CCT3 CCT4 CCT5 CCT6B CCT7 CCT8 CD38 CD63 CDC27 CDC37 CDC40 CDC42 CDC42BPB CDC42BPG CDC5L CDC73 CDH1 CDK1 CDK3 CDK5 CDK9 CDKAL1 CDV3 CERCAM CERT1 CETN1 CFAP161 CFAP20 CFAP410 CFAP44 CFAP45 CFAP47 CFAP52 CFAP57 CFAP61 CFAP65 CFAP70 CFAP91 CFL1 CHAF1A CHAF1B CHCHD3 CHCHD6 CHD3 CHD7 CHD8 CHRAC1 CHTF18 CIAPIN1 CIMAP1B CIRBP CISD1 CKAP4 CKAP5 CKM CLASP1 CLDN3 CLIC6 CLINT1 CLIP1 CLNS1A CLPB CLPP CLPX CLTB CLTC CLTCL1 CLUH CMPK1 CNDP2 CNOT1 CNOT9 CNPY2 COIL COL6A6 COLGALT2 COPA COPB1 COPB2 COPE COPG1 COPS2 COPS3 COPS4 COPS5 COPS6 COPS7A COPZ1 COQ6 COQ8A CORO1B COX15 COX4I2 COX5A COX6C COXFA4 CPNE1 CPNE3 CPOX CPSF6 CPT1A CPT2 CPVL CRK CROCC CRYZL1 CS CSDE1 CSE1L CSNK1A1 CSNK1D CSNK1E CSNK2A2 CSNK2A3 CSNK2B CSRP1 CTBS CTNNA1 CTNNB1 CTNNBL1 CTPS2 CTSA CTSC CTSD CTSV CTTN CTU1 CTU2 CUL1 CUL2 CUL3 CUL5 CUL9 CWC22 CWC27 CWF19L1 CYB5A CYB5R1 CYC1 CYCS CYFIP1 CYRIA D2HGDH DAD1 DAP3 DAPL1 DARS1 DARS2 DAXX DBI DBNL DBR1 DBT DCTN1 DCTN2 DCTN4 DDAH2 DDB1 DDOST DDT DDX1 DDX18 DDX20 DDX23 DDX25 DDX39A DDX3Y DDX4 DDX42 DDX43 DDX5 DDX56 DDX6 DECR1 DECR2 DEK DENND4C DENR DERA DHDH DHODH DHRS11 DHRS12 DHRS13 DHRS4 DHRS7 DHTKD1 DHX15 DHX29 DHX36 DHX37 DHX38 DHX57 DHX8 DHX9 DICER1 DIP2C DIS3 DIS3L2 DKC1 DLAT DLD DLGAP5 DLST DLX3 DMAC2L DMAP1 DNA2 DNAAF10 DNAAF8 DNAH1 DNAH10 DNAH14 DNAH2 DNAH3 DNAH7 DNAH8 DNAH9 DNAI1 DNAI2 DNAJA1 DNAJA2 DNAJA4 DNAJB11 DNAJC10 DNAJC13 DNAJC2 DNAJC7 DNAJC9 DNALI1 DNASE1L3 DNM1L DNM2 DNMT1 DNPEP DOCK9 DPCD DPM1 DPP3 DPP9 DRG1 DRG2 DSG4 DSP DTYMK DUS3L DUSP12 DUT DYNC1H1 DYNC1I2 DYNC1LI1 DYNC2H1 DYNLL1 DYNLT1 EARS2 EBNA1BP2 ECD ECE1 ECH1 ECHDC2 ECHDC3 ECHS1 ECI1 ECI2 ECPAS EDC4 EEF1A1 EEF1B2 EEF1E1 EEF1G EEF2 EEFSEC EFCAB5 EFHC1 EFHC2 EFL1 EFTUD2 EHD1 EIF1AX EIF1B EIF2A EIF2AK2 EIF2B2 EIF2B3 EIF2B4 EIF2B5 EIF2D EIF2S1 EIF2S2 EIF2S3B EIF3A EIF3B EIF3CL EIF3D EIF3E EIF3F EIF3G EIF3H EIF3I EIF3J EIF3K EIF3L EIF3M EIF4A1 EIF4A3 EIF4B EIF4E EIF4E3 EIF4G2 EIF4H EIF5 EIF5A2 EIF5B EIF6 ELAVL1 ELAVL2 ELOC ELP1 ELP2 ELP3 ELP4 EML1 EML2 EML4 ENO1 EPB41L2 EPCAM EPRS1 ERC1 ERCC6L ERLIN2 ERMP1 ERO1B ERP44 ESD ESRP2 ETF1 ETFA ETFB ETFDH EVPL EWSR1 EXD2 EXOC1 EXOC4 EXOC5 EXOC6B EXOSC10 EXOSC3 EXOSC7 EXOSC8 EXOSC9 FAAH2 FAAP100 FABP4 FAHD2A FAM76B FANCB FARP1 FARSA FARSB FASTKD2 FBL FBP2 FBXO22 FBXO3 FBXW11 FDXR FECH FEN1 FERMT2 FH FHOD1 FIBP FIG4 FIP1L1 FKBP10 FKBP1A FKBP2 FKBP3 FKBP4 FKBP8 FLII FLNA FLNB FLOT1 FLOT2 FMO2 FMR1 FN1 FNTA FNTB FOCAD FOXK2 FSCN2 FTCD FTHL17 FUBP1 FUBP3 FUCA1 FUS FXR1 G3BP1 G3BP2 G6PD GAA GADD45GIP1 GAK GALC GALE GAMT GANAB GAPDH GARS1 GART GATA1 GATAD2A GBA2 GBE1 GBP6 GCA GCAT GCDH GCN1 GCSH GDI2 GEMIN2 GEMIN4 GEMIN5 GEMIN7 GEMIN8 GET3 GFPT2 GFUS GIGYF1 GIT2 GKAP1 GLB1 GLDC GLG1 GLOD4 GLRX3 GLRX5 GLUD1 GLUL GMDS GMFB GMPS GNA14 GNB3 GNE GNL1 GNL3 GNPAT GNPDA1 GOLGA3 GOLGA4 GOLGA6A GORASP2 GOT1 GOT2 GPD1 GPD1L GPI GPNMB GPS1 GPX1 GPX4 GPX7 GREB1L GRHPR GRK5 GRN GRSF1 GSN GSPT2 GSTK1 GSTM3 GSTO1 GTF2B GTF2E1 GTF2E2 GTF2F1 GTF3A GTPBP1 GTPBP10 GTPBP4 GTPBP6 GUF1 GYG1 GYS2 H1-4 H2AC1 H2AC21 H2AZ2 H2BC12 H3Y1 H6PD HABP4 HACL1 HADH HADHA HADHB HAGH HAL HARS1 HAT1 HAUS6 HBA1 HBS1L HCFC1 HDAC1 HDAC10 HDAC6 HDGF HDGFL2 HDLBP HEATR5B HECTD1 HEXB HGS HIBADH HIBCH HINT1 HIP1R HK1 HK2 HMGB1 HMGB3 HMSD HNRNPA0 HNRNPA3 HNRNPAB HNRNPC HNRNPD HNRNPDL HNRNPH1 HNRNPK HNRNPL HNRNPM HNRNPR HNRNPU HNRNPUL1 HNRNPUL2 HOMEZ HSD17B10 HSD17B12 HSD17B4 HSD17B7 HSDL2 HSPA14 HSPA1A HSPA4 HSPA5 HSPA9 HSPBP1 HSPD1 HSPE1 HSPH1 HUWE1 HYOU1 IARS1 IARS2 IBA57 IDH1 IDH2 IDH3A IDH3B IDH3G IFRD2 IFT172 IGF2BP1 ILF2 ILF3 ILK IMMT IMPA2 IMPDH2 INTS3 IPO4 IPO5 IPO7 IPO8 IPO9 IQGAP1 IQGAP2 IRAG2 IRF2BP2 ISOC1 ISOC2 ITLN1 ITPR1 ITPR2 ITSN2 IVD IVNS1ABP IWS1 JRK JUP KARS1 KDM3A KDM5A KDSR KHDRBS1 KHSRP KIF13B KIF15 KIF1A KIF1B KIF2C KIF3A KIF3B KIF4A KIF5B KIF5C KIF9 KIFAP3 KLC1 KLHDC4 KNTC1 KPNA3 KPNA4 KPNA6 KPNA7 KPNB1 KRT13 KRT16 KRT18 KRT5 KTN1 L2HGDH LAMC1 LAMP2 LANCL1 LAP3 LARP1 LARP4 LARP7 LARS1 LARS2 LASP1 LDHA LDHB LEMD3 LETM1 LGALS3 LGALS8 LGALS9B LIG1 LIG3 LIMA1 LIMS4 LIN28A LIN28B LLGL1 LLGL2 LMAN1 LMF2 LMNB1 LNPEP LONP1 LPP LRBA LRPAP1 LRPPRC LRRC1 LRRC23 LRRC40 LRRC47 LRRC59 LRRFIP2 LSM1 LSM2 LSM3 LSM4 LSM7 LSM8 LTA4H LTV1 LUC7L LYAR LYPLA2 LYRM4 LZTFL1 MAB21L3 MADD MAEA MAGI2 MAGOHB MAIP1 MAN2B1 MANF MAP1S MAP2K1 MAP2K3 MAP4 MAP4K4 MAP4K5 MAPK3 MAPRE1 MARCKS MARK2 MARS1 MAT2A MBD3 MCCC1 MCCC2 MCM2 MCM3 MCM4 MCM5 MCM6 MCM7 MCMBP MCTS1 MCU MDH1 MDH2 ME2 MECR METAP1 METAP2 METTL3 MFN1 MFN2 MGST3 MICU2 MIF MIPEP MLEC MMS19 MMUT MNAT1 MOCS3 MOGS MON2 MOV10 MPC2 MPP1 MPRIP MPST MRE11 MRI1 MROH1 MRPL1 MRPL10 MRPL11 MRPL12 MRPL13 MRPL15 MRPL16 MRPL17 MRPL19 MRPL2 MRPL21 MRPL22 MRPL23 MRPL27 MRPL28 MRPL3 MRPL32 MRPL37 MRPL39 MRPL4 MRPL40 MRPL41 MRPL43 MRPL44 MRPL45 MRPL46 MRPL49 MRPL51 MRPL9 MRPS10 MRPS11 MRPS14 MRPS17 MRPS18A MRPS18B MRPS18C MRPS21 MRPS22 MRPS23 MRPS26 MRPS27 MRPS30 MRPS31 MRPS34 MRPS35 MRPS5 MRPS6 MRPS7 MRPS9 MRRF MRTO4 MSH2 MSH6 MT-CO2 MT-ND1 MT-ND5 MTA1 MTA2 MTAP MTCH2 MTDH MTFR1L MTG1 MTHFD1L MTHFSD MTIF2 MTIF3 MTMR3 MTMR9 MTPAP MTR MTREX MUS81 MVB12A MVP MYBBP1A MYCBP2 MYEF2 MYG1 MYH11 MYH9 MYL6 MYL9 MYO18A MYO1A MYO1C MYO1F MYO5A MYO5B MYO5C MYO6 MYO9B MYOF NAA10 NAA15 NAA25 NAA35 NAA40 NACA NAF1 NAGA NAMPT NANS NAP1L1 NAP1L4 NAPA NARS1 NASP NAXD NAXE NBAS NCAPD2 NCAPG NCAPH NCBP1 NCKAP1 NCLN NCOA5 NCSTN NDRG2 NDRG3 NDUFA10 NDUFA11 NDUFA13 NDUFA2 NDUFA5 NDUFA6 NDUFA7 NDUFA8 NDUFA9 NDUFAB1 NDUFAF4 NDUFAF7 NDUFB10 NDUFB3 NDUFB4 NDUFB6 NDUFB7 NDUFB8 NDUFB9 NDUFS1 NDUFS2 NDUFS3 NDUFS4 NDUFS6 NDUFS7 NDUFS8 NDUFV1 NDUFV2 NEK1 NELFB NELFCD NELFE NEMF NEU1 NF1 NFS1 NIBAN2 NIFK NIPSNAP1 NIPSNAP2 NIPSNAP3A NLE1 NME2 NME4 NME7 NME8 NMT1 NMT2 NNT NOB1 NOL9 NOLC1 NOMO1 NONO NOP2 NOP56 NOP58 NOSIP NPEPL1 NPEPPS NPL NPLOC4 NPM1 NPM2 NPM3 NQO1 NR6A1 NSDHL NSF NSFL1C NSUN2 NSUN4 NSUN5 NT5C1B NT5DC2 NUCLEOLIN NUDC NUDCD1 NUDT16 NUDT21 NUDT9 NUMB NUP107 NUP133 NUP153 NUP155 NUP205 NUP210L NUP214 NUP43 NUP50 NUP93 NUP98 NUTF2 NXF1 OAT ODAD2 OGA OGDH OGFR OGT OLA1 OLFM4 OPA1 OPLAH ORC2 ORC3 ORC4 ORC5 OSBP OSBPL3 OSBPL8 OSTC OTOG OTUB1 OTUD4 OXCT1 P3H1 P4HA1 P4HB PABPC1 PABPC1L PABPN1 PACRG PACS1 PACSIN2 PADI2 PAFAH1B1 PAICS PAK2 PAN2 PAN3 PARG PARK7 PARP1 PARP2 PARS2 PARVB PATL1 PBRM1 PBX3 PC PCBD2 PCBP2 PCCA PCCB PCF11 PCK2 PCM1 PCNA PCYT1A PDAP1 PDCD4 PDCD6IP PDF PDHB PDHX PDIA3 PDIA4 PDIA5 PDIA6 PDK2 PDLIM1 PDLIM5 PDPK1 PDPR PDS5A PDS5B PECR PELO PELP1 PEPD PFAS PFDN4 PFKFB1 PFKM PFKP PFN1 PGAM4 PGAM5 PGD PGK1 PGM1 PGM3 PGRMC1 PHAX PHB1 PHB2 PHGDH PHIP PHKB PIGT PIK3C2A PIK3R4 PIP4K2C PISD PITPNB PITRM1 PIWIL1 PKHD1L1 PKLR PKP2 PKP3 PLAA PLBD2 PLCB4 PLCG1 PLD3 PLEKHF2 PLIN2 PLIN3 PLK1 PLOD1 PLOD3 PLPBP PLRG1 PLS3 PMPCA PNKP PNPT1 POLA1 POLA2 POLD1 POLD2 POLD3 POLDIP2 POLDIP3 POLE POLR1A POLR1B POLR1C POLR2A POLR2B POLR2C POLR2E POLR2H POLR2K POLR3A POLR3B POLR3D POLR3E PON2 POR POU2F1 PPA1 PPA2 PPAT PPCS PPFIBP1 PPIAL4A PPIB PPID PPIE PPIF PPIL3 PPIP5K1 PPL PPM1A PPM1B PPM1G PPOX PPP1CB PPP1CC PPP1R10 PPP1R12A PPP1R7 PPP1R9A PPP2CB PPP2R1A PPP2R2D PPP2R3B PPP2R5D PPP3CA PPP4C PPP4R1 PPP4R2 PPP5C PPP6C PRDX1 PRDX3 PRDX4 PRDX6 PREP PRIM1 PRIM2 PRKAA1 PRKACB PRKAG1 PRKAR1A PRKAR2A PRKCB PRKCI PRKCSH PRKD2 PRKDC PRKRA PRMT3 PRMT5 PRMT8 PRODH PRORP PRPF19 PRPF31 PRPF6 PRPF8 PRPS2 PRPSAP1 PRRC2C PRSS16 PRXL2A PSMA1 PSMA2 PSMA3 PSMA4 PSMA5 PSMA6 PSMA7 PSMB1 PSMB10 PSMB2 PSMB3 PSMB4 PSMB5 PSMB6 PSMC1 PSMC2 PSMC3 PSMC4 PSMC5 PSMC6 PSMD1 PSMD10 PSMD11 PSMD12 PSMD13 PSMD14 PSMD2 PSMD3 PSMD4 PSMD5 PSMD6 PSMD7 PSMD8 PSMD9 PSME2 PSME3 PTBP1 PTBP2 PTBP3 PTCD3 PTER PTGES3 PTGR1 PTK2 PTK2B PTPRD PUF60 PUM1 PURA PURB PUS7 PWP1 PYCR2 PYCR3 PYGB PYGL PYM1 QARS1 QDPR QKI QPCT QTMAN RAB10 RAB11B RAB11FIP1 RAB14 RAB18 RAB1A RAB27A RAB2A RAB3A RAB3D RAB4B RAB5A RAB5B RAB6C RAB7A RAB8B RABGGTA RAC1 RACK1 RAD23B RAD50 RAE1 RAF1 RALB RALGAPA1 RAN RANBP1 RANBP2 RANBP9 RANGAP1 RAP1GDS1 RAPH1 RARS1 RASA1 RASAL1 RASAL2 RBBP7 RBM12 RBM14 RBM22 RBM26 RBM27 RBM34 RBM39 RBM4 RBM47 RBM5 RBM8A RBMY1C RBP1 RCC1 RCC2 RCN1 RCN2 RDH11 RDX REEP5 REEP6 RER1 RETSAT REXO2 RFC1 RFC2 RFC3 RFC4 RFC5 RHEB RHOC RIDA RIF1 RIMKLA RIOK3 RNF113B RNMT RNPEP RPA1 RPA2 RPAP1 RPAP3 RPE RPIA RPL10A RPL10L RPL11 RPL12 RPL13 RPL13A RPL14 RPL15 RPL17 RPL18 RPL18A RPL19 RPL21 RPL22 RPL23 RPL23A RPL24 RPL26 RPL27 RPL27A RPL28 RPL29 RPL3 RPL30 RPL31 RPL32 RPL34 RPL35 RPL35A RPL36 RPL36AL RPL38 RPL39 RPL4 RPL5 RPL6 RPL7 RPL7A RPL8 RPL9 RPLP1 RPLP2 RPN1 RPN2 RPS10 RPS11 RPS12 RPS13 RPS14 RPS15 RPS15A RPS16 RPS17 RPS18 RPS19 RPS2 RPS20 RPS21 RPS23 RPS24 RPS25 RPS26 RPS27 RPS27A RPS28 RPS29 RPS3 RPS3A RPS4X RPS5 RPS6 RPS6KA1 RPS6KA3 RPS6KB1 RPS7 RPS8 RPS9 RPSA RPTOR RRM1 RRM2B RSL1D1 RSPH1 RSPH6A RSPH9 RSU1 RTCA RTCB RTN3 RTN4 RTN4IP1 RTRAF RUFY1 RUVBL1 RUVBL2 SACM1L SAE1 SAMHD1 SAMM50 SAR1B SARDH SARS1 SART3 SBNO1 SCAMP2 SCCPDH SCEL SCFD1 SCFD2 SCIN SCO1 SCYL1 SDCBP SDF2L1 SDHA SDHB SDR39U1 SDSL SEC13 SEC22B SEC23A SEC24A SEC24C SEC24D SEC31B SEC61A1 SEC61B SEC63 SEPTIN10 SEPTIN2 SEPTIN6 SEPTIN7 SEPTIN9 SERBP1 SERPINA3 SERPINE2 SERPINH1 SET SF1 SF3A1 SF3A3 SF3B1 SF3B2 SF3B3 SFPQ SFXN1 SHANK1 SHMT1 SHMT2 SHOC2 SIRT5 SIVA1 SKIC2 SKIC3 SKIC8 SKP1 SLC25A1 SLC25A10 SLC25A11 SLC25A13 SLC25A20 SLC25A3 SLC25A5 SLC26A4 SLC27A5 SLC27A6 SLC2A2 SLTM SMAD2 SMAD5 SMARCA1 SMARCA4 SMARCB1 SMARCC2 SMARCD1 SMARCD2 SMARCE1 SMC1B SMC2 SMC3 SMC4 SMCHD1 SMG9 SMN1 SNAP91 SND1 SNRNP200 SNRPA SNRPA1 SNRPB SNRPB2 SNRPD1 SNRPD2 SNRPD3 SNRPE SNRPF SNU13 SNW1 SNX1 SNX18 SNX5 SNX9 SOD1 SOD2 SORD SP1 SPACA5 SPAG6 SPARC SPATA18 SPATS2 SPCS3 SPG7 SPR SPTAN1 SPTBN1 SPTBN2 SPTLC1 SPTLC2 SQOR SRGAP2 SRI SRM SRP54 SRP68 SRP72 SRPK3 SRPRA SRPRB SRRT SRSF1 SRSF2 SRSF3 SRSF5 SRSF7 SSB SSR1 SSR3 SSR4 SSRP1 SSUH2 STARD10 STAT3 STAU1 STAU2 STBD1 STIM1 STIP1 STK39 STMN1 STOML2 STRAP STRN STT3A STT3B SUB1 SUCLA2 SUCLG1 SULT6B1 SUMF1 SUPT16H SUPT5H SUPT6H SURF4 SVIL SYNCRIP SYTL2 TAF15 TAGLN3 TALDO1 TAOK3 TARDBP TARS1 TARS3 TBC1D23 TBC1D24 TBCB TBCD TCEA1 TCERG1 TCOF1 TCP1 TDG TEAD3 TEKT1 TEKT2 TEKT3 TES TEX10 TFAM TFAP2D TFCP2 TFG TGS1 THOC1 THOC2 THOC5 THOC6 THOC7 THOP1 TIA1 TIAL1 TIMELESS TIMM44 TIMM50 TJP1 TJP2 TJP3 TKTL2 TLE1 TLK1 TLN1 TM9SF2 TMED10 TMED7 TMEM126A TMEM214 TMOD3 TMPO TMX2 TMX3 TNIK TNPO1 TNPO3 TNS2 TOE1 TOMM70 TOP2B TPD52 TPI1 TPM3 TPP2 TPR TRA2B TRAP1 TRIM25 TRIM28 TRIM29 TRIM39 TRIP12 TRIP13 TRMT112 TRMT1L TRMT2A TRMT6 TRMT61A TRPM4 TSC1 TSC2 TSFM TSG101 TSLIG3A TSR1 TSSC4 TTC27 TTC39B TUBA4A TUBA8 TUBB8B TUBG2 TUBGCP2 TUBGCP3 TUFM TUT7 TXN TXNDC12 TXNDC17 TXNDC5 TXNDC9 TXNL1 TXNRD2 TXNRD3 TYMS TYRP1 TYW1B TYW2 U2AF1L4 U2AF2 UACA UBA1 UBA2 UBA6 UBAP2 UBAP2L UBE2D1 UBE2I UBE2L3 UBE2NL UBE2T UBE2V2 UBE3A UBL4A UBQLN4 UBR1 UBR5 UBTF UCHL1 UCHL3 UCHL5 UFD1 UFL1 UGDH UGGT1 UGGT2 UGP2 UHRF1 UMPS UPB1 UPF1 UPF2 UPK1A UPK1B UPK3A UPK3B UQCR10 UQCRB UQCRC1 UQCRC2 UQCRQ UROC1 UROD USO1 USP10 USP14 USP5 USP7 USP9Y UTRN VAC14 VAPB VARS1 VARS2 VASP VAT1 VBP1 VCL VCP VDAC1 VDAC2 VDAC3 VIL1 VIM VPS13C VPS16 VPS26A VPS28 VPS29 VPS33A VPS33B VPS35 VPS37B VPS39 VPS4B VRK3 VTA1 VTN VWA5A VWA8 WAPL WARS1 WASF2 WASHC5 WDCP WDHD1 WDR1 WDR11 WDR18 WDR26 WDR5 WDR6 WDR77 WFS1 WRN XAB2 XPNPEP1 XPO1 XPO7 XRCC5 XRCC6 XRN1 XRN2 YARS1 YBX1 YBX2 YES1 YPEL5 YTHDF1 YTHDF2 YTHDF3 YWHAB YWHAE YWHAQ YWHAZ ZAN ZC3H10 ZC3H11B ZC3H15 ZC3H7A ZCCHC8 ZFR ZHX2 ZNF185 ZNF207 ZNF277 ZNF326 ZNF346 ZNF609 ZNF622 ZNF638 ZSWIM9 ZW10 ZYX

Column: 41467_2025_67086_MOESM11_ESM.csv--Description; 41467_2025_67086_MOESM11_ESM.csv--Accession
Genes (2287): AAAS AAK1 AAR2 AARS1 AARS2 AARSD1 AASS ABAT ABCD3 ABCE1 ABCF1 ABCF2 ABCF3 ABI1 ABLIM1 ACAA2 ACACA ACAD10 ACAD11 ACAD8 ACAD9 ACADL ACADM ACADS ACADSB ACADVL ACAT1 ACIN1 ACLY ACO2 ACOD1 ACOT13 ACOT9 ACSL1 ACSL3 ACTG1 ACTL6A ACTN1 ACTN4 ACTR1B ACTR2 ACTR3C ADAM10 ADAR ADD1 ADD3 ADGB ADH5 ADNP ADPGK ADRM1 ADSL AFG3L2 AGK AGL AGO2 AGO4 AGPS AGRN AGTPBP1 AHCY AHSA1 AIFM1 AIMP1 AIMP2 AK1 AK2 AK7 AK8 AK9 AKR1A1 AKR1B15 AKR7A2 AKT1S1 ALCAM ALDH16A1 ALDH18A1 ALDH1A3 ALDH1L2 ALDH2 ALDH3A2 ALDH6A1 ALDH7A1 ALDH9A1 ALDOC ALG3 ALG8 ALOXE3 ALPL ALYREF AMDHD1 AMMECR1 ANAPC1 ANAPC5 ANAPC7 ANK3 ANKFY1 ANKHD1 ANKMY2 ANKRD17 ANKRD35 ANKZF1 ANXA1 ANXA11 ANXA2 ANXA3 ANXA4 ANXA5 ANXA7 ANXA9 AOX1 AP1G1 AP1M1 AP1M2 AP1S2 AP2A2 AP2B1 AP2M1 AP2S1 AP3B1 AP3D1 AP3M2 APAF1 APCS APEX1 API5 APMAP APOO APOOL AQR ARAF ARCN1 ARF1 ARF5 ARFGEF2 ARHGAP35 ARHGDIG ARHGEF2 ARHGEF7 ARID1A ARID3A ARID3B ARIH1 ARIH2 ARL8B ARMC3 ARMC6 ARMC8 ARPC1A ARPC1B ARPC2 ARPC3 ARPC4 ARPC5 ARPC5L ARRB2 ARSL ARVCF ASCC3 ASF1A ASH2L ASL ASMTL ATAD1 ATAD3B ATF7IP ATG3 ATG7 ATIC ATL2 ATL3 ATP13A1 ATP13A2 ATP1A1 ATP23 ATP2A1 ATP2A3 ATP4A ATP5F1A ATP5F1B ATP5F1C ATP5F1D ATP5MF ATP5MG ATP5PB ATP5PD ATP5PO ATP6AP2 ATP6V0A1 ATP6V0A2 ATP6V0C ATP6V0D2 ATP6V1A ATP6V1B1 ATP6V1B2 ATP6V1C1 ATP6V1D ATP6V1E1 ATP6V1G1 ATP6V1H ATP8B1 ATP9A ATR ATRX ATXN10 ATXN2 ATXN2L AVEN B3GNT7 BAG6 BAIAP2 BANF1 BAZ1A BAZ1B BBS2 BBS4 BBS7 BBS9 BCAP31 BCAS2 BCKDHA BCKDHB BCKDK BDH1 BDH2 BIRC6 BRD2 BRD4 BRIX1 BTAF1 BTF3 BTF3L4 BUB3 BZW1 C11orf16 C11orf98 C16orf96 C1QBP C2CD5 C2orf81 C3 C5 C9 CA5B CAD CALD1 CALM3 CALR CALU CAMK1 CAMK2D CAND1 CANX CAP1 CAPN1 CAPN2 CAPN5 CAPN8 CAPN9 CAPNS1 CAPRIN1 CAPZA2 CAPZB CARM1 CARS1 CASD1 CASP3 CASP7 CAST CAT CAV3 CBR1 CBS CCDC124 CCDC127 CCDC138 CCDC170 CCDC181 CCDC33 CCDC39 CCDC40 CCDC47 CCDC61 CCDC77 CCDC78 CCDC81 CCDC9 CCDC90B CCT2 CCT3 CCT4 CCT5 CCT6B CCT7 CCT8 CD38 CD63 CDC23 CDC27 CDC40 CDC42 CDC42BPB CDC42BPG CDC5L CDC73 CDH1 CDH26 CDK1 CDK11B CDK12 CDK17 CDK3 CDK5 CDK9 CDKAL1 CDV3 CEP170B CERCAM CERT1 CETN1 CFAP157 CFAP161 CFAP20 CFAP210 CFAP251 CFAP263 CFAP410 CFAP43 CFAP44 CFAP45 CFAP46 CFAP47 CFAP52 CFAP53 CFAP54 CFAP57 CFAP58 CFAP61 CFAP65 CFAP70 CFAP74 CFAP91 CFL1 CGN CHAF1A CHAF1B CHCHD3 CHCHD6 CHD3 CHD7 CHD8 CHTF18 CIAO1 CIAPIN1 CIMAP1B CIMAP2 CIMIP2C CISD1 CKAP4 CKAP5 CKM CLASP1 CLCA1 CLDN1 CLDN23 CLDN6 CLIC6 CLINT1 CLIP1 CLNS1A CLPB CLPTM1 CLPX CLTB CLTC CLTCL1 CLUH CNDP2 CNOT1 CNOT11 CNOT2 CNOT6L CNOT9 COA3 COIL COL18A1 COL6A1 COL6A6 COLGALT2 COMT COPA COPB1 COPB2 COPE COPG1 COPS2 COPS3 COPS4 COPS5 COPS6 COPS7A COPZ1 COQ6 COQ8A CORO1B COX15 COX4I2 COX5A COX6C COX7A2L COX7C COXFA4 CPEB2 CPNE1 CPNE3 CPSF6 CPT1A CPT2 CPVL CRNKL1 CROCC CRYBG1 CS CSDE1 CSE1L CSNK1A1 CSNK1D CSNK1E CSNK1G2 CSNK2A2 CSNK2A3 CSNK2B CSPP1 CSRP1 CTBS CTCF CTNNA1 CTNNB1 CTNNBL1 CTPS2 CTSA CTSC CTSD CTTN CTU1 CTU2 CUL1 CUL2 CUL3 CUL5 CUL9 CWC22 CWF19L1 CYB5A CYB5R1 CYC1 CYFIP1 D2HGDH DAD1 DAP3 DAPL1 DARS1 DAXX DAZAP1 DBT DCTN1 DCTN2 DCTN4 DDB1 DDOST DDT DDX1 DDX20 DDX21 DDX23 DDX25 DDX27 DDX28 DDX39A DDX3Y DDX4 DDX42 DDX43 DDX5 DDX6 DECR1 DECR2 DEGS2 DEK DENR DERA DES DHODH DHRS11 DHRS12 DHRS13 DHRS4 DHRS7 DHTKD1 DHX15 DHX29 DHX37 DHX38 DHX8 DHX9 DICER1 DIP2C DIS3 DIS3L2 DKC1 DLAT DLD DLEC1 DLGAP5 DLST DLX3 DNA2 DNAAF10 DNAAF8 DNAH1 DNAH10 DNAH12 DNAH2 DNAH3 DNAH6 DNAH7 DNAH8 DNAH9 DNAI1 DNAI2 DNAI3 DNAI7 DNAJA1 DNAJA2 DNAJA4 DNAJB11 DNAJB13 DNAJC10 DNAJC11 DNAJC13 DNAJC2 DNAJC7 DNAJC9 DNALI1 DNASE1L3 DNHD1 DNM1L DNM2 DNMT1 DNPEP DOCK7 DOCK9 DPM1 DPP3 DRC1 DRC10 DRC2 DRC4 DRC7 DRG1 DRG2 DSC1 DSG4 DSP DTX3L DUS3L DUSP12 DYNC1H1 DYNC1I2 DYNC1LI1 DYNC2H1 DYNLL1 DYNLT1 DZANK1 EARS2 EBNA1BP2 ECD ECE1 ECH1 ECHDC3 ECHS1 ECI1 ECPAS EDC3 EDC4 EDF1 EEA1 EED EEF1A1 EEF1B2 EEF1E1 EEF1G EEF2 EEFSEC EFCAB5 EFCAB6 EFCAB7 EFHC1 EFHC2 EFL1 EFR3A EFTUD2 EIF1AX EIF2A EIF2AK2 EIF2B1 EIF2B2 EIF2B3 EIF2B4 EIF2B5 EIF2D EIF2S1 EIF2S2 EIF2S3B EIF3A EIF3B EIF3CL EIF3D EIF3E EIF3F EIF3G EIF3H EIF3I EIF3J EIF3K EIF3L EIF3M EIF4A1 EIF4A3 EIF4B EIF4E EIF4E3 EIF4G2 EIF5 EIF5A2 EIF5B EIF6 ELAPOR2 ELAVL1 ELOC ELP1 ELP2 ELP3 ELP4 EMC1 EMC2 EML1 EML2 EML4 EML5 ENDOD1 ENKUR ENO1 ENPP6 EP300 EPB41L2 EPB41L5 EPCAM EPRS1 ERCC6L ERLIN2 ERMP1 ERO1B ERP44 ESRP2 ESYT2 ETF1 ETFA ETFB ETFDH EVPL EWSR1 EXD2 EXOC1 EXOC3 EXOC4 EXOSC10 EXOSC3 EXOSC6 EXOSC7 EXOSC8 EXOSC9 F11R FAAH FAAH2 FABP4 FAM120A FAM3B FAM76B FANCI FARP1 FARSA FARSB FASTKD2 FBL FBN2 FBP2 FBXO22 FBXO3 FBXW11 FECH FEN1 FERMT2 FGR FH FHOD1 FIBP FIP1L1 FKBP10 FKBP1A FKBP2 FKBP3 FKBP8 FLII FLNA FLNB FLOT1 FLOT2 FMO2 FN1 FNTA FOCAD FOXK2 FSCN2 FTCD FTHL17 FUBP1 FUBP3 FUCA1 FUS FUT3 FXR1 G3BP1 G3BP2 GAK GALNT2 GALNT6 GALNT7 GAMT GANAB GAPDH GARS1 GART GATAD2A GBA2 GBE1 GBF1 GBP6 GCA GCAT GCDH GCN1 GDI2 GEMIN2 GEMIN4 GEMIN5 GEMIN7 GEMIN8 GFPT2 GFUS GHITM GIGYF1 GIT1 GIT2 GKAP1 GLA GLB1 GLG1 GLRX3 GLRX5 GLUD1 GLUL GMDS GMPS GNA11 GNA13 GNA14 GNAI2 GNAI3 GNAS GNB3 GNB4 GNE GNG12 GNL1 GNL2 GNL3 GNL3L GNPAT GNPDA1 GOLGA3 GOLGB1 GOLM1 GOLPH3L GOPC GORASP2 GOT1 GOT2 GPC6 GPD1 GPD1L GPI GPNMB GPRC5C GPS1 GPX4 GPX7 GREB1L GRHPR GRK5 GRK6 GRN GRSF1 GRWD1 GSN GSPT2 GSTK1 GSTM3 GSTO1 GTF2B GTF2F1 GTF2F2 GTF2I GTF3A GTPBP1 GTPBP10 GTPBP4 GTPBP6 GTPBP8 GUF1 GYG1 GYS2 H1-4 H2AC1 H2AZ2 H2BC12 HABP4 HACL2 HADH HADHA HADHB HAGH HAL HARS1 HAT1 HBA1 HBS1L HCFC1 HDAC1 HDAC10 HDAC6 HDLBP HEATR5B HECTD1 HECTD4 HEXB HIBADH HIBCH HIC2 HIP1R HK1 HK2 HLTF HM13 HMGA2 HMGB1 HMGB3 HMSD HNRNPA0 HNRNPA3 HNRNPAB HNRNPC HNRNPD HNRNPDL HNRNPH1 HNRNPK HNRNPL HNRNPM HNRNPR HNRNPU HNRNPUL1 HNRNPUL2 HOMEZ HOXC10 HSD17B10 HSD17B12 HSD17B4 HSD17B7 HSDL2 HSPA14 HSPA1A HSPA4 HSPA5 HSPA9 HSPD1 HSPE1 HSPG2 HSPH1 HUWE1 HYOU1 IARS1 IARS2 IDH1 IDH2 IDH3A IDH3B IDH3G IFRD2 IFT122 IFT172 IGF2BP1 ILF2 ILF3 ILK IMMT IMPDH2 INA INPP5A IPO4 IPO5 IPO7 IPO8 IPO9 IQGAP1 IQGAP2 IQUB IRF2BP2 IRS2 ISOC1 ISOC2 ITGB1 ITLN1 ITPKA ITPR1 ITPR2 ITSN2 IVD IVNS1ABP JRK JUP KARS1 KBTBD8 KDM1A KDM3A KDM5A KHDRBS1 KHSRP KIAA1217 KIAA1671 KIF11 KIF15 KIF1B KIF27 KIF2C KIF3A KIF3B KIF4A KIF5B KIF9 KIFAP3 KNTC1 KPNA3 KPNA4 KPNA6 KPNA7 KPNB1 KRT13 KRT16 KRT18 KRT4 KRT5 KRTCAP2 KTN1 L2HGDH LAMA5 LAMB1 LAMC1 LAMTOR1 LAMTOR2 LANCL1 LAP3 LARP1 LARP4 LARS1 LARS2 LAS1L LASP1 LDHA LDHB LEMD3 LGALS3 LGALS4 LIG1 LIG3 LIMA1 LIMS4 LIN28A LIN28B LLGL1 LLGL2 LMAN1 LMF2 LMNB1 LMNB2 LMO7 LNPK LPP LRBA LRCH3 LRPPRC LRRC1 LRRC23 LRRC40 LRRC47 LRRC59 LRRC71 LRRC74B LRRFIP2 LSG1 LSM1 LSM12 LSM2 LSM4 LSM6 LTA4H LTV1 LUC7L LUC7L3 LYAR LYN LYPLA2 LYRM4 LZTFL1 M6PR MACROH2A2 MAEA MAGOHB MAGT1 MAN2A1 MAP1S MAP2K1 MAP2K3 MAP4 MAP4K4 MAP7D3 MAPK13 MAPK3 MAPRE1 MARCKS MARK1 MARK2 MARK3 MARS1 MAST4 MAT2A MBD3 MBOAT7 MCAT MCCC1 MCCC2 MCM2 MCM3 MCM4 MCM5 MCM6 MCM7 MCMBP MCTS1 MCU MCUB MDC1 MDH1 MDH2 ME2 MECR MED14 MED17 MED23 MED24 MEIS2 METAP1 METAP2 METTL16 METTL17 METTL3 MFN2 MGST3 MIB1 MIOS MIPEP MLEC MMP1 MMS19 MMUT MOCS3 MOGS MON2 MOV10 MPC2 MPP1 MPRIP MPST MRE11 MRI1 MROH1 MRPL1 MRPL10 MRPL11 MRPL12 MRPL13 MRPL15 MRPL16 MRPL17 MRPL19 MRPL2 MRPL21 MRPL22 MRPL23 MRPL24 MRPL27 MRPL28 MRPL3 MRPL32 MRPL33 MRPL37 MRPL39 MRPL4 MRPL40 MRPL43 MRPL44 MRPL45 MRPL46 MRPL49 MRPL9 MRPS11 MRPS14 MRPS17 MRPS18A MRPS18C MRPS2 MRPS22 MRPS23 MRPS25 MRPS26 MRPS27 MRPS30 MRPS31 MRPS34 MRPS35 MRPS5 MRPS6 MRPS7 MRPS9 MRRF MRTO4 MSH2 MSH6 MT-CO1 MT-CO2 MT-ND1 MT-ND2 MT-ND5 MTA1 MTA2 MTAP MTARC1 MTCH2 MTDH MTERF4 MTFR1L MTG1 MTHFD1L MTHFSD MTIF2 MTIF3 MTMR3 MTMR9 MTOR MTPAP MTREX MTUS1 MTX1 MTX2 MUS81 MVB12A MVP MYBBP1A MYCBP2 MYCBPAP MYEF2 MYG1 MYH11 MYH6 MYH9 MYL1 MYL6 MYL9 MYO10 MYO18A MYO1A MYO1C MYO1D MYO1F MYO5A MYO5B MYO5C MYO6 MYO9B MYOF NAA15 NAA25 NAA30 NAA35 NAA40 NACA NAMPT NANS NAP1L1 NAP1L4 NAPA NARS1 NASP NAT10 NAV3 NAXD NAXE NBAS NCAPD2 NCAPD3 NCAPG NCAPH NCBP1 NCDN NCKAP1 NCLN NCOA5 NCSTN NDRG2 NDRG3 NDUFA10 NDUFA11 NDUFA13 NDUFA2 NDUFA3 NDUFA5 NDUFA6 NDUFA7 NDUFA8 NDUFA9 NDUFB1 NDUFB10 NDUFB3 NDUFB4 NDUFB5 NDUFB6 NDUFB7 NDUFB8 NDUFB9 NDUFS1 NDUFS2 NDUFS3 NDUFS4 NDUFS5 NDUFS6 NDUFS7 NDUFS8 NDUFV1 NDUFV2 NECTIN2 NEK1 NEK7 NELFA NELFB NELFCD NELFE NEMF NES NFS1 NIBAN2 NIFK NIPSNAP1 NIPSNAP2 NIPSNAP3A NLE1 NLRX1 NMD3 NME2 NME4 NME5 NME7 NME8 NMT1 NMT2 NNT NOB1 NOL11 NOL9 NOLC1 NOMO1 NONO NOP2 NOP56 NOP58 NOSIP NPEPL1 NPEPPS NPHP3 NPLOC4 NPM1 NPM2 NPM3 NQO1 NSDHL NSF NSFL1C NSUN2 NSUN4 NT5C1B NT5DC2 NUCLEOLIN NUDT16 NUDT21 NUMB NUP107 NUP133 NUP153 NUP155 NUP160 NUP205 NUP210L NUP43 NUP50 NUP93 NUP98 NXF1 NXPE1 OAT ODAD1 ODAD2 ODAD3 ODAD4 ODF2 OGDH OGFR OGT OLA1 OLFM4 OPA1 OPLAH ORC1 ORC2 ORC3 ORC4 ORC5 OSBP OSBPL3 OSBPL8 OSTC OTOG OTUB1 OTUD4 OXCT1 P3H1 P4HA1 P4HB PABPC1 PABPC1L PABPN1 PACRG PACS1 PADI2 PAFAH1B1 PAICS PAN2 PAN3 PARG PARK7 PARP1 PARP2 PARP3 PARP9 PARS2 PARVB PATL1 PBRM1 PBX3 PBXIP1 PC PCBD2 PCBP2 PCCA PCCB PCF11 PCID2 PCK2 PCM1 PCNA PCYT1A PDAP1 PDCD6IP PDF PDHB PDHX PDIA3 PDIA4 PDIA5 PDIA6 PDK2 PDLIM5 PDPK1 PDPR PDS5A PELO PELP1 PERP PES1 PFAS PFKFB1 PFKM PFKP PFN1 PGAM4 PGAM5 PGK1 PGM1 PGM3 PGRMC1 PHAX PHB1 PHB2 PHGDH PHIP PHKB PHLDB1 PIGT PIH1D1 PIK3R4 PINLYP PIP4K2C PISD PITRM1 PIWIL1 PKHD1L1 PKLR PKN3 PKP2 PKP3 PLAA PLCB4 PLEKHF2 PLIN2 PLIN3 PLK1 PLOD3 PLRG1 PLS3 PLSCR2 PNPLA6 PNPT1 POLA1 POLA2 POLB POLD1 POLD2 POLD3 POLDIP2 POLDIP3 POLE POLR1A POLR1B POLR1C POLR2A POLR2B POLR2C POLR2E POLR3A POLR3B POLR3E PON2 POR POU2F1 PPA2 PPCS PPFIA1 PPIAL4A PPIB PPID PPIL3 PPL PPM1A PPM1G PPME1 PPOX PPP1CB PPP1CC PPP1R12A PPP1R12C PPP1R7 PPP2CB PPP2R1A PPP2R2D PPP3CA PPP4C PPP4R1 PPP6C PPWD1 PRDX1 PRDX3 PRDX4 PRDX6 PREP PRIM1 PRIM2 PRKAA1 PRKACB PRKAG1 PRKAG2 PRKAR1A PRKAR2A PRKCI PRKCSH PRKD2 PRKDC PRKRA PRMT5 PRMT8 PRORP PRPF19 PRPF31 PRPF6 PRPF8 PRPS2 PRPSAP1 PRRC2B PRRC2C PRSS16 PRSS27 PRXL2A PSMA1 PSMA2 PSMA3 PSMA4 PSMA5 PSMA6 PSMA7 PSMB1 PSMB10 PSMB2 PSMB3 PSMB4 PSMB5 PSMB6 PSMC1 PSMC2 PSMC3 PSMC4 PSMC5 PSMC6 PSMD1 PSMD10 PSMD11 PSMD12 PSMD13 PSMD14 PSMD2 PSMD3 PSMD4 PSMD5 PSMD6 PSMD7 PSMD8 PTBP1 PTBP2 PTBP3 PTCD1 PTCD3 PTER PTGES3 PTGR1 PTK2 PTPRD PTRH2 PUF60 PUM1 PUM2 PUM3 PURA PURB PUS7 PWP1 PWP2 PYCR2 PYCR3 PYGB PYGL PYM1 QARS1 QDPR QPCT QSER1 QTMAN RAB10 RAB11B RAB11FIP1 RAB14 RAB18 RAB1A RAB27A RAB2A RAB32 RAB3A RAB3D RAB4B RAB5A RAB5B RAB5C RAB6C RAB7A RAB8B RAC1 RACK1 RAD17 RAD23B RAD50 RAE1 RAF1 RAI14 RALB RALGAPA1 RALGAPB RAN RANBP1 RANBP2 RANBP9 RANGAP1 RAP1B RAP1GDS1 RAP2B RAPH1 RARS1 RASA1 RASAL1 RASAL2 RB1 RBBP7 RBM14 RBM22 RBM25 RBM28 RBM34 RBM39 RBM4 RBM42 RBM47 RBM5 RBM8A RBMS2 RBMY1C RCC1 RCC2 RCN2 RDH11 RDX RECQL REEP5 REEP6 RETSAT RFC1 RFC2 RFC3 RFC4 RFC5 RFX2 RFX3 RHEB RHOC RIBC1 RIBC2 RIDA RIF1 RIMKLA RINT1 RIOK3 RNF113B RNF20 RNMT RNPEP RNPS1 RPA1 RPA2 RPA3 RPAP1 RPAP3 RPF2 RPIA RPL10A RPL10L RPL11 RPL12 RPL13 RPL13A RPL14 RPL15 RPL17 RPL18 RPL18A RPL19 RPL21 RPL22 RPL22L1 RPL23 RPL23A RPL24 RPL26 RPL27 RPL27A RPL28 RPL29 RPL3 RPL30 RPL31 RPL32 RPL34 RPL35 RPL35A RPL36 RPL36AL RPL38 RPL39 RPL4 RPL5 RPL6 RPL7 RPL7A RPL7L1 RPL8 RPL9 RPLP1 RPLP2 RPN1 RPN2 RPP30 RPS10 RPS11 RPS12 RPS13 RPS14 RPS15 RPS15A RPS16 RPS17 RPS18 RPS19 RPS2 RPS20 RPS21 RPS23 RPS24 RPS25 RPS26 RPS27 RPS27A RPS28 RPS29 RPS3 RPS3A RPS4X RPS5 RPS6 RPS6KA1 RPS6KA3 RPS6KB1 RPS7 RPS8 RPS9 RPSA RPTOR RRAGB RRAGD RRAS RRM1 RSL1D1 RSPH1 RSPH10B RSPH14 RSPH3 RSPH6A RSPH9 RSU1 RTCA RTCB RTN3 RTN4 RTN4IP1 RTRAF RUFY1 RUVBL1 RUVBL2 SACK1B SACK1E SACK1F SACK1H SACM1L SAE1 SAFB SALL4 SAMHD1 SAMM50 SAR1B SARDH SARS1 SART1 SART3 SAXO3 SAXO4 SBNO1 SCAMP2 SCCPDH SCEL SCFD1 SCFD2 SCIN SCO1 SCRIB SCYL1 SDCBP SDF2L1 SDHA SDHB SDHC SDR39U1 SDR9C7 SDSL SEC11C SEC13 SEC16A SEC22B SEC23A SEC24A SEC24C SEC24D SEC31B SEC61A1 SEC61B SEC63 SEL1L SEPTIN10 SEPTIN2 SEPTIN7 SEPTIN8 SEPTIN9 SERBP1 SERPINA3 SERPINE2 SET SF1 SF3A1 SF3A3 SF3B1 SF3B2 SF3B3 SFPQ SFXN1 SFXN2 SHMT1 SHMT2 SHPK SIAE SIN3A SIRT4 SIRT5 SIVA1 SKA1 SKIC2 SKIC3 SKIC8 SKP1 SLC12A2 SLC16A1 SLC1A5 SLC25A1 SLC25A10 SLC25A11 SLC25A13 SLC25A20 SLC25A22 SLC25A23 SLC25A3 SLC25A5 SLC26A4 SLC27A5 SLC27A6 SLC2A2 SLC3A2 SLTM SMAD2 SMAD5 SMARCA1 SMARCA2 SMARCA4 SMARCB1 SMARCC2 SMARCD1 SMARCD2 SMARCE1 SMC1B SMC2 SMC3 SMC4 SMC5 SMCHD1 SMG9 SMN1 SMU1 SNAP23 SND1 SNRNP200 SNRNP40 SNRNP70 SNRPA SNRPA1 SNRPB SNRPB2 SNRPD1 SNRPD2 SNRPD3 SNRPE SNRPF SNU13 SNW1 SNX1 SNX18 SNX5 SNX9 SOD1 SOD2 SORD SP1 SPAG16 SPAG17 SPAG6 SPATA18 SPATS2 SPCS1 SPCS2 SPCS3 SPECC1 SPECC1L SPEF2 SPG7 SPMIP1 SPTAN1 SPTBN1 SPTBN2 SPTBN4 SPTLC1 SPTLC2 SQOR SRGAP2 SRI SRP54 SRP68 SRP72 SRPK3 SRPRB SRRT SRSF1 SRSF2 SRSF3 SRSF5 SRSF6 SRSF7 SSB SSR1 SSR3 SSR4 SSRP1 SSUH2 STAU1 STAU2 STBD1 STIM1 STIP1 STMND1 STOM STOML2 STRAP STRN STT3A STT3B STX5 STXBP2 SUB1 SUCLA2 SUCLG1 SUGP2 SULT6B1 SUMO2 SUPT16H SUPT5H SUPT6H SUPV3L1 SURF4 SVIL SYNCRIP SYPL1 SYTL1 SYTL2 SYTL4 TAF15 TAGLN3 TALDO1 TAMM41 TAOK3 TARBP1 TARDBP TARS1 TBC1D24 TBCB TBCD TBL2 TCEA1 TCERG1 TCF25 TCIRG1 TCOF1 TCP1 TDG TDRD3 TEAD3 TEKT1 TEKT2 TEKT3 TEP1 TES TEX10 TFAM TFAP2A TFAP2C TFCP2 TFG TFIP11 THG1L THNSL2 THOC1 THOC2 THOC5 THOC7 THOP1 THRAP3 TIA1 TIAL1 TIMM44 TIMM50 TJP1 TJP2 TJP3 TKTL2 TLE1 TLK1 TLN1 TM9SF2 TM9SF3 TM9SF4 TMCO1 TMED10 TMED7 TMED9 TMEM126A TMEM14B TMEM165 TMEM214 TMEM33 TMEM38B TMEM43 TMOD3 TMPO TMX2 TMX3 TNIK TNPO1 TNPO3 TOE1 TOLLIP TOMM22 TOMM40L TOMM6 TOMM70 TOP2B TPI1 TPM3 TPP2 TPR TPX2 TRA2B TRAP1 TRAPPC10 TRAPPC8 TRAPPC9 TRIM28 TRIM29 TRIM3 TRIM39 TRIM71 TRIOBP TRIP12 TRIP13 TRMT1L TRMT2A TRMT6 TRMT61A TRPM4 TSC1 TSC2 TSFM TSG101 TSLIG3A TSR1 TSSC4 TTC21A TTC29 TTC39B TUBA4A TUBA8 TUBB8B TUBG2 TUBGCP2 TUBGCP3 TUBGCP6 TUFM TUT7 TXNDC12 TXNDC5 TXNDC9 TXNL1 TXNRD2 TXNRD3 TYMS TYRP1 TYW1B U2AF1L4 U2AF2 U2SURP UACA UBA1 UBA2 UBA6 UBAP2 UBAP2L UBE3A UBN2 UBR1 UBR5 UBTF UCHL1 UCHL3 UCHL5 UFD1 UFL1 UGDH UGGT1 UGGT2 UGP2 UHRF1 UMPS UPF1 UPF2 UPF3B UPK1A UPK1B UPK2 UPK3A UPK3B UQCR10 UQCRB UQCRC1 UQCRC2 UQCRQ UROC1 USO1 USP10 USP14 USP39 USP40 USP5 USP7 USP9Y UTRN VAC14 VAPB VARS1 VARS2 VASP VAT1 VCL VCP VCPIP1 VDAC1 VDAC2 VDAC3 VIL1 VIM VPS11 VPS13C VPS16 VPS18 VPS26A VPS28 VPS33A VPS33B VPS35 VPS37B VPS39 VPS4B VPS53 VRK1 VRK3 VTA1 VTN VWA3B VWA5A VWA8 WAPL WARS2 WDFY3 WDHD1 WDR1 WDR11 WDR18 WDR26 WDR36 WDR43 WDR5 WDR77 WLS WRN XAB2 XPO1 XPO7 XPOT XRCC1 XRCC5 XRCC6 XRN1 XRN2 YARS1 YBX1 YBX2 YES1 YME1L1 YTHDF1 YTHDF2 YTHDF3 YWHAB YWHAE YWHAQ YWHAZ ZAN ZBTB10 ZBTB2 ZC3H14 ZC3H15 ZC3H18 ZC3H7A ZC3H7B ZCCHC8 ZDHHC24 ZFR ZFYVE16 ZHX2 ZHX3 ZMPSTE24 ZMYM2 ZMYM3 ZNF185 ZNF207 ZNF277 ZNF326 ZNF346 ZNF598 ZNF609 ZNF622 ZNF638 ZNG1B ZSWIM9 ZW10 ZYX
